Paper: PMC13508770
Source: Rummagene, which extracts columns of genes from supplementary tables. Genes are given as human symbols even where the study used another organism, and not in the table's order.

Column: ci6c01344_si_001.pdf-0-Unnamed_0
Genes (10): RPS17, RPS24, RPS21, RPS16, RPS18, RPS20, RPS23, RPS15, RPS19, RPS13
